Paper: PMC5785502 (part 2 of 2)
Source: Rummagene, which extracts columns of genes from supplementary tables. Genes are given as human symbols even where the study used another organism, and not in the table's order.

Column: 41598_2018_19855_MOESM3_ESM.xlsx-MSMS_Medium_cation-Gene_Names
Caption: Supplementary Dataset 2
Genes (249): A2M, ABI3BP, ACADM, ACTB, ADAMTS1, ADAMTS12, AEBP1, AFP, AGRN, AHSG, ALB, ALDOA, ANG, ANGPT1, ANGPTL4, ANXA2, APEX1, ATP1A3, ATP5F1A, ATP5F1B, B2M, BGN, C3, CALM1, CALML5, CCDC124, CCDC80, CCN1, CCN2, CDV3, CFH, CHID1, CKB, CLEC11A, CLEC3B, CLSTN1, CLSTN2, CNP, COL12A1, COL14A1, COL18A1, COL1A1, COL1A2, COL3A1, COL4A1, COL4A2, COL5A1, COL5A2, COL5A3, COL6A1, COL6A2, COL6A3, COL8A1, CROCC, CTHRC1, CTSD, CXCL12, DCD, DCN, DKK1, DKK3, DNM1L, DPYSL2, DSC1, DSG1, DSP, ECM2, EDIL3, EDN1, EFEMP1, EFEMP2, EMILIN1, ENO1, ENO3, EZR, F5, FABP5, FBN1, FKBP1A, FLG2, FLNA, FN1, FST, FSTL1, GAPDH, GC, GDF15, GOT2, GRN, GSN, H1-2, H4C1, HAPLN1, HBA1, HHIP, HMGA1, HMGA2, HMGN1, HRNR, HSP90AA1, HSP90AB1, HSP90B1, HSPA5, HSPA8, HSPD1, HSPE1, HSPG2, HTRA1, IGF2, IGFBP3, IGFBP4, IGFBP5, IGFBP7, ILF3, IQGAP1, ITIH2, KRT1, KRT10, KRT13, KRT14, KRT2, KRT5, KRT6A, KRT6B, KRT9, LAMA1, LAMA2, LAMA4, LAMA5, LAMB1, LAMB2, LAMC1, LASP1, LECT2, LGALS1, LGALS3BP, LMNA, LOX, LRP8, LRRC17, LTBP1, LTBP2, LTF, MAPDA, MARCKS, MATN2, MBP, MDH1, MDH2, MDK, MFAP2, MGP, MMP14, MSH5, MSN, MTDH, NACA, NID1, NID2, NRG1, NSF, NUCB1, NUCLEOLIN, OLFML3, P4HB, PAPPA, PCOLCE, PDAP1, PDGFRL, PDIA3, PGAM1, PKM, PLEC, PLOD1, PLP1, PLTP, PODN, POSTN, PPIB, PRDX1, PRDX2, PRDX5, PRDX6, PRSS23, PTX3, PXDN, QSOX1, RAN, RARRES2, RDX, RNASE4, RPL18, RPL19, RPL7A, RPL8, RPLP2, RPS14, RPS19, RPS20, RPS25, RPS3, RPS4X, RPS6, RPSA, S100A13, S100A16, S100A6, SEMA3F, SERPINA5, SERPINE1, SERPINE2, SHROOM3, SLC1A2, SLC25A5, SLC25A6, SLIT3, SNRPD2, SNRPD3, SPARC, SPTBN1, SRPX, STC1, STC2, STXBP1, SYN1, SYN2, SYT1, TCN2, TFPI, TFPI2, TGFB2, TGFBI, THBS1, THBS2, TIMP1, TKT, TMSB4X, TPM4, TUBB, TUBB2A, TUBB3, TUBB4A, VCAN, VIM, YBX1, YBX3, YWHAE, YWHAG, YWHAH

Column: 41598_2018_19855_MOESM4_ESM.xlsx-Dataset_EV-Unnamed_3
Caption: Supplementary Dataset 3
Genes (611): ABCC1, ABI3BP, ACLY, ACO1, ACTC1, ACTG1, ACTN1, ACTN4, ACTR1A, ACTR2, ACTR3, ADAM10, ADAM9, ADH5, AGRN, AGTRAP, AHCY, AHNAK, AKR1B1, AKR1C1, ALCAM, ALDH16A1, ALDH1A1, ALDOA, ALDOC, ALPL, ANGPTL2, ANGPTL4, ANPEP, ANXA1, ANXA11, ANXA2, ANXA4, ANXA5, ANXA6, ANXA7, AP2A2, APEH, APMAP, APOB, APOE, APOM, APP, ARCN1, ARF1, ARF4, ARHGDIA, ARPC1B, ARPC2, ARPC3, ARPC4, ARPC5, ARRDC1, ATP1A1, ATP1B3, ATP2B4, ATP5F1A, ATP5F1B, ATP6V1A, ATRN, B2M, BASP1, BGN, BHMT, BMP1, BSG, C1QTNF3, C1R, C1S, C3, C4B, C4B_2, C7, CACNA2D1, CALM1, CALM2, CALM3, CALR, CALU, CAND1, CANX, CAP1, CAPN1, CAPN2, CAPZA1, CAPZB, CBR1, CCDC50, CCT2, CCT3, CCT4, CCT5, CCT6A, CCT7, CCT8, CD109, CD151, CD276, CD44, CD46, CD59, CD81, CD9, CD99, CDC42, CEMIP, CEMIP2, CFB, CFH, CFL1, CHMP4B, CKAP4, CLEC11A, CLIC1, CLIC4, CLTA, CLTC, CLU, CNP, COL12A1, COL16A1, COL18A1, COL1A1, COL1A2, COL3A1, COL4A1, COL4A2, COL5A1, COL5A2, COL6A1, COL6A2, COL6A3, COPA, COPB1, COPB2, CPM, CPNE3, CRIP2, CRTAP, CS, CTNNA1, CTNNB1, CTNND1, CTSA, CTSB, CTSF, CYFIP1, DARS1, DCD, DCN, DDOST, DERA, DIP2B, DNASE1L1, DPP4, DPYSL2, DPYSL3, DSG1, DSP, DYNC1H1, ECE1, EDIL3, EEF1D, EEF1G, EEF2, EFEMP1, EFEMP2, EFNB1, EHD1, EHD2, EHD4, EIF2S3, EIF3C, EIF3L, EMILIN1, ENG, ENO1, EPB41L2, EPHA2, EPRS1, EVA1B, EZR, F11R, FABP5, FAP, FASN, FAT1, FAT4, FBLN1, FBLN2, FBLN5, FBN1, FKBP1A, FLNA, FLNC, FLOT1, FLOT2, FMNL3, FN1, FRAS1, FSCN1, FST, FSTL1, FTH1, G6PD, GANAB, GAPDH, GDF15, GDI2, GFPT1, GGT5, GJA1, GLB1, GLIPR2, GLUD1, GNA11, GNAI2, GNAI3, GNAS, GNB1, GNB2, GNG12, GPI, GPRC5B, GRN, GSN, GSTO1, H1-2, H1-5, H2AC14, H2BC13, H3-5, H4C1, H4C11, H4C12, H4C13, H4C14, H4C15, H4C16, H4C2, H4C3, H4C4, H4C5, H4C6, H4C8, H4C9, HAPLN1, HAPLN3, HEG1, HEXB, HMCN1, HSP90AA1, HSP90AB1, HSP90B1, HSPA1A, HSPA1B, HSPA4, HSPA5, HSPA8, HSPB1, HSPD1, HSPE1, HSPG2, HTRA1, IARS1, ICAM1, IDH1, IGF2, IGF2R, IGFBP4, IGFBP7, IGSF8, IQGAP1, ITGA1, ITGA11, ITGA2, ITGA3, ITGA4, ITGA5, ITGAV, ITGB1, ITGB5, JUP, KCTD12, KPNB1, KPRP, KRT2, LAMA2, LAMA4, LAMA5, LAMB1, LAMB2, LAMC1, LAMP1, LAMP2, LAP3, LDHA, LDHB, LGALS1, LGALS3, LGALS3BP, LHFPL2, LIPG, LMNA, LOX, LOXL1, LOXL2, LOXL3, LOXL4, LRP1, LTBP1, LTBP2, LTBP3, MAMDC2, MAN2B1, MANBA, MAP4K4, MAPK3, MARCKS, MDH2, MEAK7, MEGF6, MFAP2, MFGE8, MMP1, MMP14, MMP2, MPZL1, MRC2, MSN, MVB12A, MVP, MXRA8, MYADM, MYCT1, MYH9, MYL6, MYO1C, MYOF, NAGK, NAGLU, NCSTN, NECTIN2, NEU1, NIBAN2, NID1, NID2, NME1-NME2, NME2, NNMT, NOTCH2, NOTCH3, NPEPPS, NQO1, NRP1, NT5E, NTN4, OLFML3, P3H1, P4HB, PACSIN2, PAICS, PAPPA, PARK7, PCBP1, PCOLCE, PDCD6, PDCD6IP, PDIA3, PECAM1, PFKP, PFN1, PGAM1, PGK1, PHB1, PKM, PLEC, PLOD1, PLOD2, PLP2, PLS3, PLSCR3, PLTP, PLXNA4, PLXNB2, PLXND1, PODN, PPIA, PPIB, PPP1CA, PPP2R1A, PRDX1, PRDX4, PRDX6, PRMT1, PRSS23, PSAP, PSMA1, PSMA2, PSMA3, PSMA4, PSMA5, PSMA6, PSMA7, PSMB1, PSMB2, PSMB3, PSMB4, PSMB5, PSMB6, PSMB8, PSMC2, PSMC4, PSMC5, PSMC6, PSMD1, PSMD11, PSMD13, PSMD2, PSMD3, PSMD6, PTGFRN, PTK7, PTX3, PXDN, PYGB, QSOX1, RAB10, RAB11B, RAB14, RAB1B, RAB2A, RAB35, RAB5C, RAB6A, RAB7A, RAB8A, RAB8B, RAC1, RAC2, RACK1, RALA, RAN, RAP1B, RECK, RFTN1, RHOC, RNH1, RPL10, RPL10A, RPL11, RPL12, RPL13, RPL13A, RPL14, RPL15, RPL17, RPL18, RPL18A, RPL21, RPL27A, RPL28, RPL3, RPL30, RPL38, RPL4, RPL5, RPL6, RPL7, RPL7A, RPL8, RPLP0, RPLP1, RPLP2, RPN1, RPS10, RPS11, RPS12, RPS13, RPS14, RPS15A, RPS16, RPS18, RPS19, RPS2, RPS20, RPS21, RPS23, RPS25, RPS27A, RPS3, RPS3A, RPS4X, RPS5, RPS6, RPS7, RPS8, RPS9, RPSA, RRAS, RTN3, RTN4, RUVBL1, RUVBL2, S100A11, S100A13, S100A6, SCARB2, SDCBP, SEC31A, SEMA3C, SEPTIN9, SERPINE1, SERPINE2, SERPINF1, SERPINH1, SFRP1, SHMT2, SLC12A2, SLC16A1, SLC16A3, SLC1A5, SLC25A5, SLC26A2, SLC2A1, SLC3A2, SLC44A1, SLC44A2, SLC7A5, SLIT3, SNAP23, SND1, SPARC, SPTAN1, SPTBN1, SRM, SRPX, SSC5D, STC1, STC2, STOM, STRAP, STX12, STX4, SUSD2, SVEP1, SVIP, TAGLN, TAGLN2, TARS1, TCP1, TFRC, TG, TGFB2, TGFBI, TGM2, THBS1, THBS2, THBS3, TIMP1, TIMP2, TINAGL1, TKT, TLN1, TMSB10, TMSB4X, TNFAIP6, TNPO1, TOLLIP, TPBG, TPI1, TPM3, TPM4, TPP1, TPP2, TSG101, TSPAN14, TSPAN6, TSPAN9, TTYH3, TUBA1B, TUBA4A, TUBB, TUBB4B, TXN, TXNDC5, UBA1, UGP2, UQCRC1, VAMP3, VARS1, VAT1, VCAN, VCL, VCP, VIM, VIPR1, VPS35, VWA1, WDR1, WNT5A, XPO1, XRCC6, YBX1, YES1, YWHAB, YWHAE, YWHAG, YWHAH, YWHAQ, YWHAZ

Column: 41598_2018_19855_MOESM4_ESM.xlsx-Transcription_factor-Analysis_Transcription_factor
Caption: Supplementary Dataset 3
Genes (191): ALX1, ARID3A, ARNT, ASCL2, ATF1, ATF3, ATF4, ATF6, BACH1, BACH2, BARHL1, BARX1, BARX2, BSX, CDX2, CEBPD, CREB1, CRX, CTCF, CUX1, DBX1, DBX2, DLX2, DLX3, DLX5, DMBX1, E2F1, E4F1, EBF1, EGR1, EHF, ELF1, ELF2, ELF3, ELF5, ELK1, EN1, EOMES, ESR1, ESR2, ESRRA, ESX1, ETS1, ETV7, FEV, FOS, FOSB, FOXA1, FOXC1, FOXD1, FOXD3, FOXJ2, FOXK1, FOXO1, GABPA, GATA1, GBX1, GBX2, GFI1, GLI1, GSC, GUCY2D, HENMT1, HERPUD1, HMX1, HNF1A, HNF4A, HOXA10, HOXA13, HOXA3, HOXA5, HOXA7, HOXA9, HOXB13, HOXB3, HOXB4, HOXB6, HOXB7, HOXB8, HOXB9, HOXC10, HOXC6, HOXC9, HOXD8, HSF1, INSM1, IRF1, ISL2, ISX, ITGAL, JDP2, JUN, JUNB, JUND, KLF7, LHX3, LHX4, LHX8, LMO2, MAF, MAFB, MAFK, MEF2A, MEIS2, MNX1, MSX1, MSX2, MYC, MYF5, NANOG, NFE2, NFIC, NFYA, NHLH1, NKX1-1, NKX2-1, NKX3-1, NKX6-1, NOBOX, NR1H3, NR1H4, NR4A2, NR5A1, NR5A2, NR6A1, NRF1, ONECUT1, OTX1, OTX2, PAX4, PAX5, PAX6, PAX7, PBX1, PDX1, PHOX2A, PITX1, PITX3, PKNOX1, PLAU, POU2F1, POU3F2, POU3F3, POU3F4, POU4F3, POU5F1, POU6F1, PPARA, PPARG, PRRX1, PRRX2, RAB40B, RARA, RBPJ, REST, RFX1, RORA, RREB1, RUNX1, RUNX2, RXRA, SF1, SMAD1, SOAT1, SOX1, SP1, SP4, SPDEF, SPI1, SRF, STAT1, TAL1, TBX5, TBXT, TCF12, TCF3, TEAD1, TFAP2A, TFAP4, TGIF1, TLX2, TP53, VAX2, VSX2, YY1, ZBTB14, ZBTB18, ZEB1, ZIC1, ZNF143, ZNF513

Column: 41598_2018_19855_MOESM4_ESM.xlsx-Protein-Gene_names
Caption: Supplementary Dataset 3
Genes (555): ABCC1, ABI3BP, ACAN, ACLY, ACO1, ACTG1, ACTN1, ACTN4, ACTR2, ACTR3, ADAM10, ADAM9, ADH5, AGRN, AGTRAP, AHCY, AHNAK, AKR1B1, ALCAM, ALDH16A1, ALDH1A1, ALDOA, ALDOC, ALPL, ANGPTL2, ANGPTL4, ANPEP, ANXA1, ANXA11, ANXA4, ANXA5, ANXA6, ANXA7, APEH, APMAP, APOB, APOE, APOM, APP, ARCN1, ARF4, ARHGDIA, ARPC1B, ARPC2, ARPC3, ARPC4, ARPC5, ARRDC1, ATP1A1, ATP1B3, ATP5F1A, ATP5F1B, ATP6V1A, ATRN, B2M, BASP1, BGN, BMP1, BSG, C1QTNF3, C1R, C1S, C3, C7, CACNA2D1, CALM1, CALR, CALU, CAND1, CANX, CAP1, CAPN1, CAPN2, CAPZA1, CAPZB, CBR1, CCDC50, CCT2, CCT3, CCT4, CCT5, CCT6A, CCT7, CCT8, CD109, CD151, CD276, CD44, CD46, CD59, CD81, CD9, CD99, CDC42, CEMIP, CEMIP2, CFB, CFH, CFL1, CHMP4B, CKAP4, CLEC11A, CLIC1, CLIC4, CLTA, CLTC, CLU, CNP, COL12A1, COL16A1, COL18A1, COL1A1, COL1A2, COL3A1, COL4A1, COL4A2, COL5A1, COL5A2, COL6A1, COL6A2, COL6A3, COPA, COPB1, COPB2, CPM, CRIP2, CRTAP, CS, CTNNA1, CTNNB1, CTNND1, CTSA, CTSB, CTSF, CYFIP1, DARS1, DCD, DCN, DDOST, DERA, DIP2B, DNASE1L1, DPP4, DPYSL2, DPYSL3, DSG1, DSP, DYNC1H1, ECE1, EDIL3, EEF1D, EEF1G, EEF2, EFEMP1, EFEMP2, EFNB1, EHD1, EHD2, EHD4, EIF3L, EMILIN1, ENG, ENO1, EPB41L2, EPHA2, EPRS1, EVA1B, EZR, F11R, FABP5, FAP, FASN, FAT1, FAT4, FBLN1, FBLN2, FBLN5, FBN1, FKBP1A, FLNA, FLNC, FLOT1, FLOT2, FN1, FRAS1, FSCN1, FST, FSTL1, FTH1, G6PD, GANAB, GAPDH, GDF15, GDI2, GFPT1, GGT5, GJA1, GLB1, GLIPR2, GNA11, GNAI2, GNAI3, GNAS, GNB1, GNB2, GNG12, GPI, GPRC5B, GRN, GSN, GSTO1, H1-5, H4C1, HAPLN1, HAPLN3, HEG1, HEXB, HLA-A, HLA-B, HMCN1, HSP90AA1, HSP90AB1, HSP90B1, HSPA4, HSPA5, HSPA8, HSPB1, HSPD1, HSPE1, HSPG2, HTRA1, IARS1, ICAM1, IDH1, IGF2, IGF2R, IGFBP4, IGFBP7, IGSF8, IQGAP1, ITGA1, ITGA11, ITGA2, ITGA3, ITGA4, ITGA5, ITGAV, ITGB1, ITGB5, JUP, KCTD12, KPNB1, KPRP, KRT2, LAMA2, LAMA4, LAMA5, LAMB1, LAMB2, LAMC1, LAMP1, LAMP2, LAP3, LDHA, LDHB, LGALS1, LGALS3, LGALS3BP, LHFPL2, LIPG, LMNA, LOX, LOXL1, LOXL2, LOXL3, LOXL4, LRP1, LTBP1, LTBP2, LTBP3, MAMDC2, MAN2B1, MANBA, MAPK3, MARCKS, MDH2, MEAK7, MEGF6, MFAP2, MFGE8, MMP1, MMP14, MMP2, MPZL1, MRC2, MSN, MVB12A, MVP, MXRA8, MYADM, MYCT1, MYH9, MYL6, MYO1C, MYOF, NAGK, NAGLU, NCSTN, NECTIN2, NEU1, NIBAN2, NID1, NID2, NNMT, NOTCH2, NOTCH3, NPEPPS, NQO1, NRP1, NT5E, NTN4, OLFML3, P3H1, P4HB, PACSIN2, PAICS, PAPPA, PARK7, PCOLCE, PDCD6, PDCD6IP, PDIA3, PECAM1, PFKP, PFN1, PGK1, PHB1, PKM, PLEC, PLOD1, PLOD2, PLP2, PLS3, PLSCR3, PLTP, PLXNB2, PLXND1, PODN, PPIA, PPIB, PPP1CA, PPP2R1A, PRDX1, PRDX4, PRDX6, PRMT1, PRSS23, PSAP, PSMA1, PSMA2, PSMA3, PSMA4, PSMA5, PSMA6, PSMB1, PSMB2, PSMB3, PSMB4, PSMB5, PSMB6, PSMB8, PSMC2, PSMC4, PSMC5, PSMC6, PSMD1, PSMD11, PSMD13, PSMD2, PSMD3, PSMD6, PTGFRN, PTK7, PTX3, PXDN, PYGB, QSOX1, RAB10, RAB14, RAB1B, RAB2A, RAB35, RAB5C, RAB7A, RAB8A, RAB8B, RAC2, RACK1, RALA, RAN, RECK, RFTN1, RNH1, RPL10A, RPL11, RPL12, RPL13, RPL14, RPL15, RPL17, RPL18, RPL18A, RPL21, RPL27A, RPL28, RPL3, RPL30, RPL38, RPL4, RPL5, RPL6, RPL7, RPL7A, RPL8, RPLP1, RPLP2, RPN1, RPS11, RPS12, RPS13, RPS14, RPS15A, RPS16, RPS18, RPS19, RPS2, RPS20, RPS21, RPS23, RPS25, RPS3, RPS3A, RPS4X, RPS5, RPS6, RPS7, RPS8, RPS9, RPSA, RRAS, RTN3, RTN4, RUVBL1, RUVBL2, S100A11, S100A13, S100A6, SCARB2, SDCBP, SEC31A, SEMA3C, SERPINE1, SERPINE2, SERPINF1, SERPINH1, SFRP1, SHMT2, SLC12A2, SLC16A1, SLC16A3, SLC1A5, SLC26A2, SLC2A1, SLC3A2, SLC44A1, SLC44A2, SLC7A5, SLIT3, SNAP23, SND1, SPARC, SPTAN1, SPTBN1, SRM, SRPX, SSC5D, STC1, STC2, STOM, STRAP, STX12, STX4, SUSD2, SVEP1, SVIP, TAGLN, TAGLN2, TARS1, TCP1, TFRC, TG, TGFB2, TGFBI, TGM2, THBS1, THBS2, THBS3, TIMP1, TIMP2, TINAGL1, TKT, TLN1, TMSB10, TMSB4X, TNFAIP6, TNPO1, TOLLIP, TPBG, TPI1, TPM3, TPM4, TPP1, TPP2, TSG101, TSPAN14, TSPAN6, TSPAN9, TTYH3, TUBA4A, TXN, TXNDC5, UBA1, UGP2, UQCRC1, VARS1, VAT1, VCAN, VCL, VCP, VIM, VIPR1, VPS35, VWA1, WDR1, WNT5A, XPO1, XRCC6, YBX1, YES1, YWHAB, YWHAE, YWHAG, YWHAH, YWHAQ, YWHAZ

Column: 41598_2018_19855_MOESM4_ESM.xlsx-Peptide-Gene_names
Caption: Supplementary Dataset 3
Genes (580): ABCC1, ABI3BP, ACAN, ACLY, ACO1, ACTG1, ACTN1, ACTN4, ACTR1A, ACTR2, ACTR3, ADAM10, ADAM9, ADH5, AGRN, AGTRAP, AHCY, AHNAK, AKR1B1, ALCAM, ALDH16A1, ALDH1A1, ALDOA, ALDOC, ALPL, ANGPTL2, ANGPTL4, ANPEP, ANXA1, ANXA11, ANXA2, ANXA4, ANXA5, ANXA6, ANXA7, APEH, APMAP, APOB, APOE, APOM, APP, ARCN1, ARF4, ARHGDIA, ARPC1B, ARPC2, ARPC3, ARPC4, ARPC5, ARRDC1, ATP1A1, ATP1B3, ATP2B4, ATP5F1A, ATP5F1B, ATP6V1A, ATRN, B2M, BASP1, BGN, BHMT, BMP1, BSG, C1QTNF3, C1R, C1S, C3, C7, CACNA2D1, CALM1, CALR, CALU, CAND1, CANX, CAP1, CAPN1, CAPN2, CAPZA1, CAPZB, CBR1, CCDC50, CCT2, CCT3, CCT4, CCT5, CCT6A, CCT7, CCT8, CD109, CD151, CD276, CD44, CD46, CD59, CD81, CD9, CD99, CDC42, CEMIP, CEMIP2, CFB, CFH, CFL1, CHMP4B, CKAP4, CLEC11A, CLIC1, CLIC4, CLTA, CLTC, CLU, CNP, COL12A1, COL16A1, COL18A1, COL1A1, COL1A2, COL3A1, COL4A1, COL4A2, COL5A1, COL5A2, COL6A1, COL6A2, COL6A3, COPA, COPB1, COPB2, CPM, CPNE3, CRIP2, CRTAP, CS, CTNNA1, CTNNB1, CTNND1, CTSA, CTSB, CTSF, CYFIP1, DARS1, DCD, DCN, DDOST, DERA, DIP2B, DNASE1L1, DPP4, DPYSL2, DPYSL3, DSG1, DSP, DYNC1H1, ECE1, EDIL3, EEF1D, EEF1G, EEF2, EFEMP1, EFEMP2, EFNB1, EHD1, EHD2, EHD4, EIF2S3, EIF3L, EMILIN1, ENG, ENO1, EPB41L2, EPHA2, EPRS1, EVA1B, EZR, F11R, FABP5, FAP, FASN, FAT1, FAT4, FBLN1, FBLN2, FBLN5, FBN1, FKBP1A, FLNA, FLNC, FLOT1, FLOT2, FN1, FRAS1, FSCN1, FST, FSTL1, FTH1, G6PD, GANAB, GAPDH, GDF15, GDI2, GFPT1, GGT5, GJA1, GLB1, GLIPR2, GLUD1, GNA11, GNAI2, GNAI3, GNAS, GNB1, GNB2, GNG12, GPI, GPRC5B, GRN, GSN, GSTO1, H1-5, H4C1, HAPLN1, HAPLN3, HEG1, HEXB, HLA-A, HLA-B, HMCN1, HSP90AA1, HSP90AB1, HSP90B1, HSPA4, HSPA5, HSPA8, HSPB1, HSPD1, HSPE1, HSPG2, HTRA1, IARS1, ICAM1, IDH1, IGF2, IGF2R, IGFBP4, IGFBP7, IGSF8, IQGAP1, ITGA1, ITGA11, ITGA2, ITGA3, ITGA4, ITGA5, ITGAV, ITGB1, ITGB5, JUP, KCTD12, KPNB1, KPRP, KRT2, LAMA2, LAMA4, LAMA5, LAMB1, LAMB2, LAMC1, LAMP1, LAMP2, LAP3, LDHA, LDHB, LGALS1, LGALS3, LGALS3BP, LHFPL2, LIPG, LMNA, LOX, LOXL1, LOXL2, LOXL3, LOXL4, LRP1, LTBP1, LTBP2, LTBP3, MAMDC2, MAN2B1, MANBA, MAP4K4, MAPK3, MARCKS, MDH2, MEAK7, MEGF6, MFAP2, MFGE8, MMP1, MMP14, MMP2, MPZL1, MRC2, MSN, MVB12A, MVP, MXRA8, MYADM, MYCT1, MYH9, MYL6, MYO1C, MYOF, NAGK, NAGLU, NCSTN, NECTIN2, NEU1, NIBAN2, NID1, NID2, NNMT, NOTCH2, NOTCH3, NPEPPS, NQO1, NRP1, NT5E, NTN4, OLFML3, P3H1, P4HB, PACSIN2, PAICS, PAPPA, PARK7, PCBP1, PCOLCE, PDCD6, PDCD6IP, PDIA3, PECAM1, PFKP, PFN1, PGAM1, PGK1, PHB1, PKM, PLEC, PLOD1, PLOD2, PLP2, PLS3, PLSCR3, PLTP, PLXNB2, PLXND1, PODN, PPIA, PPIB, PPP1CA, PPP2R1A, PRDX1, PRDX4, PRDX6, PRMT1, PRSS23, PSAP, PSMA1, PSMA2, PSMA3, PSMA4, PSMA5, PSMA6, PSMA7, PSMB1, PSMB2, PSMB3, PSMB4, PSMB5, PSMB6, PSMB8, PSMC2, PSMC4, PSMC5, PSMC6, PSMD1, PSMD11, PSMD13, PSMD2, PSMD3, PSMD6, PTGFRN, PTK7, PTX3, PXDN, PYGB, QSOX1, RAB10, RAB11B, RAB14, RAB1B, RAB2A, RAB35, RAB5C, RAB6A, RAB7A, RAB8A, RAB8B, RAC1, RAC2, RACK1, RALA, RAN, RAP1B, RECK, RFTN1, RHOC, RNH1, RPL10, RPL10A, RPL11, RPL12, RPL13, RPL13A, RPL14, RPL15, RPL17, RPL18, RPL18A, RPL21, RPL27A, RPL28, RPL3, RPL30, RPL38, RPL4, RPL5, RPL6, RPL7, RPL7A, RPL8, RPLP0, RPLP1, RPLP2, RPN1, RPS10, RPS11, RPS12, RPS13, RPS14, RPS15A, RPS16, RPS18, RPS19, RPS2, RPS20, RPS21, RPS23, RPS25, RPS27A, RPS3, RPS3A, RPS4X, RPS5, RPS6, RPS7, RPS8, RPS9, RPSA, RRAS, RTN3, RTN4, RUVBL1, RUVBL2, S100A11, S100A13, S100A6, SCARB2, SDCBP, SEC31A, SEMA3C, SERPINE1, SERPINE2, SERPINF1, SERPINH1, SFRP1, SHMT2, SLC12A2, SLC16A1, SLC16A3, SLC1A5, SLC25A5, SLC26A2, SLC2A1, SLC3A2, SLC44A1, SLC44A2, SLC7A5, SLIT3, SNAP23, SND1, SPARC, SPTAN1, SPTBN1, SRM, SRPX, SSC5D, STC1, STC2, STOM, STRAP, STX12, STX4, SUSD2, SVEP1, SVIP, TAGLN, TAGLN2, TARS1, TCP1, TFRC, TG, TGFB2, TGFBI, TGM2, THBS1, THBS2, THBS3, TIMP1, TIMP2, TINAGL1, TKT, TLN1, TMSB10, TMSB4X, TNFAIP6, TNPO1, TOLLIP, TPBG, TPI1, TPM3, TPM4, TPP1, TPP2, TSG101, TSPAN14, TSPAN6, TSPAN9, TTYH3, TUBA4A, TUBB, TUBB4B, TXN, TXNDC5, UBA1, UGP2, UQCRC1, VAMP3, VARS1, VAT1, VCAN, VCL, VCP, VIM, VIPR1, VPS35, VWA1, WDR1, WNT5A, XPO1, XRCC6, YBX1, YES1, YWHAB, YWHAE, YWHAG, YWHAH, YWHAQ, YWHAZ

Column: 41598_2018_19855_MOESM4_ESM.xlsx-MSMS-Gene_Names
Caption: Supplementary Dataset 3
Genes (576): ABCC1, ABI3BP, ACAN, ACLY, ACO1, ACTG1, ACTN1, ACTN4, ACTR1A, ACTR2, ACTR3, ADAM10, ADAM9, ADH5, AGRN, AGTRAP, AHCY, AHNAK, AKR1B1, ALCAM, ALDH16A1, ALDH1A1, ALDOA, ALDOC, ALPL, ANGPTL2, ANGPTL4, ANPEP, ANXA1, ANXA11, ANXA2, ANXA4, ANXA5, ANXA6, ANXA7, APEH, APMAP, APOB, APOE, APOM, APP, ARCN1, ARF4, ARHGDIA, ARPC1B, ARPC2, ARPC3, ARPC4, ARPC5, ARRDC1, ATP1A1, ATP1B3, ATP2B4, ATP5F1A, ATP5F1B, ATP6V1A, ATRN, B2M, BASP1, BGN, BHMT, BMP1, BSG, C1QTNF3, C1R, C1S, C3, C7, CACNA2D1, CALM1, CALR, CALU, CAND1, CANX, CAP1, CAPN1, CAPN2, CAPZA1, CAPZB, CBR1, CCDC50, CCT2, CCT3, CCT4, CCT5, CCT6A, CCT7, CCT8, CD109, CD151, CD276, CD44, CD46, CD59, CD81, CD9, CD99, CDC42, CEMIP, CEMIP2, CFB, CFH, CFL1, CHMP4B, CKAP4, CLEC11A, CLIC1, CLIC4, CLTA, CLTC, CLU, CNP, COL12A1, COL16A1, COL18A1, COL1A1, COL1A2, COL3A1, COL4A1, COL4A2, COL5A1, COL5A2, COL6A1, COL6A2, COL6A3, COPA, COPB1, COPB2, CPM, CPNE3, CRIP2, CRTAP, CS, CTNNA1, CTNNB1, CTNND1, CTSA, CTSB, CTSF, CYFIP1, DARS1, DCD, DCN, DDOST, DERA, DIP2B, DNASE1L1, DPP4, DPYSL2, DPYSL3, DSG1, DSP, DYNC1H1, ECE1, EDIL3, EEF1D, EEF1G, EEF2, EFEMP1, EFEMP2, EFNB1, EHD1, EHD2, EHD4, EIF2S3, EIF3L, EMILIN1, ENG, ENO1, EPB41L2, EPHA2, EPRS1, EVA1B, EZR, F11R, FABP5, FAP, FASN, FAT1, FAT4, FBLN1, FBLN2, FBLN5, FBN1, FKBP1A, FLNA, FLNC, FLOT1, FLOT2, FN1, FRAS1, FSCN1, FST, FSTL1, FTH1, G6PD, GANAB, GAPDH, GDF15, GDI2, GFPT1, GGT5, GJA1, GLB1, GLIPR2, GLUD1, GNA11, GNAI2, GNAI3, GNAS, GNB1, GNB2, GNG12, GPI, GPRC5B, GRN, GSN, GSTO1, H1-5, H4C1, HAPLN1, HAPLN3, HEG1, HEXB, HLA-A, HLA-B, HMCN1, HSP90AA1, HSP90AB1, HSP90B1, HSPA4, HSPA5, HSPA8, HSPB1, HSPD1, HSPE1, HSPG2, HTRA1, IARS1, ICAM1, IDH1, IGF2, IGF2R, IGFBP4, IGFBP7, IGSF8, IQGAP1, ITGA1, ITGA11, ITGA2, ITGA3, ITGA4, ITGA5, ITGAV, ITGB1, ITGB5, JUP, KCTD12, KPNB1, KPRP, KRT2, LAMA2, LAMA4, LAMA5, LAMB1, LAMB2, LAMC1, LAMP1, LAMP2, LAP3, LDHA, LDHB, LGALS1, LGALS3, LGALS3BP, LHFPL2, LIPG, LMNA, LOX, LOXL1, LOXL2, LOXL3, LOXL4, LRP1, LTBP1, LTBP2, LTBP3, MAMDC2, MAN2B1, MANBA, MAP4K4, MAPK3, MARCKS, MDH2, MEAK7, MEGF6, MFAP2, MFGE8, MMP1, MMP14, MMP2, MPZL1, MRC2, MSN, MVB12A, MVP, MXRA8, MYADM, MYCT1, MYH9, MYL6, MYO1C, MYOF, NAGK, NAGLU, NCSTN, NECTIN2, NEU1, NIBAN2, NID1, NID2, NNMT, NOTCH2, NOTCH3, NPEPPS, NQO1, NRP1, NT5E, NTN4, OLFML3, P3H1, P4HB, PACSIN2, PAICS, PAPPA, PARK7, PCBP1, PCOLCE, PDCD6, PDCD6IP, PDIA3, PECAM1, PFKP, PFN1, PGAM1, PGK1, PHB1, PKM, PLEC, PLOD1, PLOD2, PLP2, PLS3, PLSCR3, PLTP, PLXNB2, PLXND1, PODN, PPIA, PPIB, PPP1CA, PPP2R1A, PRDX1, PRDX4, PRDX6, PRMT1, PRSS23, PSAP, PSMA1, PSMA2, PSMA3, PSMA4, PSMA5, PSMA6, PSMA7, PSMB1, PSMB2, PSMB3, PSMB4, PSMB5, PSMB6, PSMB8, PSMC2, PSMC4, PSMC5, PSMC6, PSMD1, PSMD11, PSMD13, PSMD2, PSMD3, PSMD6, PTGFRN, PTK7, PTX3, PXDN, PYGB, QSOX1, RAB10, RAB11B, RAB14, RAB1B, RAB2A, RAB35, RAB5C, RAB7A, RAB8A, RAB8B, RAC1, RAC2, RACK1, RALA, RAN, RAP1B, RECK, RFTN1, RNH1, RPL10, RPL10A, RPL11, RPL12, RPL13, RPL13A, RPL14, RPL15, RPL17, RPL18, RPL18A, RPL21, RPL27A, RPL28, RPL3, RPL30, RPL38, RPL4, RPL5, RPL6, RPL7, RPL7A, RPL8, RPLP0, RPLP1, RPLP2, RPN1, RPS10, RPS11, RPS12, RPS13, RPS14, RPS15A, RPS16, RPS18, RPS19, RPS2, RPS20, RPS21, RPS23, RPS25, RPS3, RPS3A, RPS4X, RPS5, RPS6, RPS7, RPS8, RPS9, RPSA, RRAS, RTN3, RTN4, RUVBL1, RUVBL2, S100A11, S100A13, S100A6, SCARB2, SDCBP, SEC31A, SEMA3C, SERPINE1, SERPINE2, SERPINF1, SERPINH1, SFRP1, SHMT2, SLC12A2, SLC16A1, SLC16A3, SLC1A5, SLC25A5, SLC26A2, SLC2A1, SLC3A2, SLC44A1, SLC44A2, SLC7A5, SLIT3, SNAP23, SND1, SPARC, SPTAN1, SPTBN1, SRM, SRPX, SSC5D, STC1, STC2, STOM, STRAP, STX12, STX4, SUSD2, SVEP1, SVIP, TAGLN, TAGLN2, TARS1, TCP1, TFRC, TG, TGFB2, TGFBI, TGM2, THBS1, THBS2, THBS3, TIMP1, TIMP2, TINAGL1, TKT, TLN1, TMSB10, TMSB4X, TNFAIP6, TNPO1, TOLLIP, TPBG, TPI1, TPM3, TPM4, TPP1, TPP2, TSG101, TSPAN14, TSPAN6, TSPAN9, TTYH3, TUBA4A, TUBB, TUBB4B, TXN, TXNDC5, UBA1, UGP2, UQCRC1, VARS1, VAT1, VCAN, VCL, VCP, VIM, VIPR1, VPS35, VWA1, WDR1, WNT5A, XPO1, XRCC6, YBX1, YES1, YWHAB, YWHAE, YWHAG, YWHAH, YWHAQ, YWHAZ
